Source: Rummagene, which extracts columns of genes from supplementary tables. Genes are given as human symbols even where the study used another organism, and not in the table's order.

Genes (6): GAPDH, ISG15, ISG20, MX1, NPC1, TFEB
Column: 13567_2025_Article_1452.nxml-Table_2-Gene

Paper: PMC11786589
